Paper: PMC7333410
Gene lists read by software from the paper's tables and supplementary files (Rummagene). Names were converted to human gene symbols, whatever the organism studied; row order is not kept.

Column: 13045_2020_Article_910.nxml--Binding_epitope
Caption: the required quality and quantity to overcome this problem [129]. A clinical trial of anti-CD**3**  Clinical trials of CAR NK cell therapies around the worldCD19CD22CD19/CD22PSMAMesothelinHER2BCMACD7ROBO1NKG2DL
Genes (7): CD19, CD22, CD7, ERBB2, FOLH1, ROBO1, TNFRSF17
